Gene lists read by software from the paper's tables and supplementary files (Rummagene). Names were converted to human gene symbols, whatever the organism studied; row order is not kept.

Genes (8): SLC17A1, SLC17A3, SLC22A11, SLC22A12, SLC22A6, SLC22A7, SLC22A8, SLC2A9
Column: 12576_2023_Article_894.nxml--SLC_name
Caption: apical/basolateral localization and transport direction as published in the previous study (Fig. 2A, Table **1**)  Transport properties of urate transporters expressed in renal proximal tubular regions of human males in this analysisOAT4URAT1GLUT9OAT1OAT2OAT3NPT1NPT4

Genes (5): SLC17A1, SLC17A3, SLC22A12, SLC22A7, SLC22A8
Column: 12576_2023_Article_894.nxml--Protein_name

Paper: PMC10763458
